Paper: PMC11544054
Gene lists read by software from the paper's tables and supplementary files (Rummagene). Names were converted to human gene symbols, whatever the organism studied; row order is not kept.

Column: mmc1.xlsx-Sheet1-ALG1
Genes (229): A3GALT2, A4GALT, A4GNT, ALG10, ALG10B, ALG11, ALG12, ALG13, ALG14, ALG1L2, ALG2, ALG3, ALG5, ALG6, ALG8, ALG9, ART1, B3GALNT1, B3GALNT2, B3GALT1, B3GALT2, B3GALT4, B3GALT5, B3GALT6, B3GAT1, B3GAT2, B3GAT3, B3GLCT, B3GNT2, B3GNT3, B3GNT4, B3GNT5, B3GNT6, B3GNT7, B3GNT8, B3GNT9, B4GALNT1, B4GALNT2, B4GALNT3, B4GALNT4, B4GALT1, B4GALT2, B4GALT3, B4GALT4, B4GALT5, B4GALT6, B4GALT7, B4GAT1, C1GALT1, C1GALT1C1, C5, CHPF, CHPF2, CHST1, CHST10, CHST11, CHST12, CHST13, CHST14, CHST15, CHST2, CHST3, CHST4, CHST5, CHST6, CHST7, CHST8, CHST9, CHSY1, CHSY3, COLGALT1, COLGALT2, CSGALNACT1, CSGALNACT2, DPAGT1, DPM1, DPM2, DPM3, EOGT, EXT1, EXT2, EXTL1, EXTL2, EXTL3, FKRP, FKTN, FUT1, FUT2, FUT3, FUT4, FUT5, FUT6, FUT7, FUT8, FUT9, GAL3ST1, GAL3ST2, GAL3ST3, GAL3ST4, GALNT1, GALNT10, GALNT11, GALNT12, GALNT13, GALNT14, GALNT15, GALNT16, GALNT17, GALNT18, GALNT2, GALNT3, GALNT4, GALNT5, GALNT6, GALNT7, GALNT8, GALNT9, GBGT1, GCNT1, GCNT2, GCNT3, GCNT4, GCNT7, GPAA1, GXYLT1, GXYLT2, HAS1, HAS2, HAS3, HS2ST1, HS3ST1, HS3ST2, HS3ST3A1, HS3ST3B1, HS3ST4, HS3ST5, HS3ST6, HS6ST1, HS6ST2, HS6ST3, LARGE1, LARGE2, LFNG, MFNG, MGAT1, MGAT2, MGAT3, MGAT4A, MGAT4B, MGAT4C, MGAT5, MGAT5B, NDST1, NDST2, NDST3, NDST4, OGT, PIGA, PIGB, PIGC, PIGF, PIGG, PIGH, PIGK, PIGL, PIGM, PIGN, PIGO, PIGP, PIGQ, PIGS, PIGT, PIGU, PIGV, PIGW, PIGX, PIGY, PIGZ, POFUT1, POFUT2, POFUT3, POFUT4, POGLUT1, POMGNT1, POMGNT2, POMK, POMT1, POMT2, RFNG, RXYLT1, SLC35A1, SLC35A2, SLC35A3, SLC35B1, SLC35B2, SLC35B3, SLC35B4, SLC35C1, SLC35D1, SLC35D2, ST3GAL1, ST3GAL2, ST3GAL3, ST3GAL4, ST3GAL5, ST3GAL6, ST6GAL1, ST6GAL2, ST6GALNAC1, ST6GALNAC2, ST6GALNAC3, ST6GALNAC4, ST6GALNAC5, ST6GALNAC6, ST8SIA1, ST8SIA2, ST8SIA3, ST8SIA4, ST8SIA5, ST8SIA6, UGCG, UGGT1, UGGT2, UGT3A1, UGT8, UST, XXYLT1, XYLT1, XYLT2
